Gene lists read by software from the paper's tables and supplementary files (Rummagene). Names were converted to human gene symbols, whatever the organism studied; row order is not kept.

Genes (402): ABCC1, ABCC5, ABHD12, ACADSB, ACO1, ACOT1, ACSF2, ACSL1, ACSL3, ACSL4, ACVR1B, ADAM23, ADAMTS13, ADIPOQ, AEBP2, AGPAT3, AGPS, AHCY, AIFM2, AKR1C1, AKR1C2, AKR1C3, AKT1S1, ALDH3A2, ALOX12, ALOX12B, ALOX15, ALOX15B, ALOX5, ALOXE3, AMN, ANO6, AQP3, AQP5, AQP8, AR, ARF6, ATF2, ATF3, ATF4, ATG13, ATG16L1, ATG3, ATG4D, ATG5, ATG7, ATM, BACH1, BAP1, BCAT2, BECN1, BEX1, BID, BMAL1, BRD2, BRD3, BRD4, BRD7, BRDT, BRPF1, CA9, CAMKK2, CAV1, CBS, CCDC6, CD44, CD82, CDC25A, CDCA3, CDH1, CDKN1A, CDKN2A, CDO1, CFL1, CHAC1, CHMP1A, CHMP5, CHMP6, CHP1, CIRBP, CISD1, CISD2, COPZ1, COX4I2, CP, CPEB1, CREB1, CREB3, CREB5, CS, CTSB, CYB5R1, CYBB, CYGB, CYP4F8, DAZAP1, DCAF7, DDR2, DECR1, DHODH, DLD, DNAJB6, DPEP1, DPP4, DUOX1, DUOX2, ECH1, EGFR, EGLN2, EGR1, ELAVL1, ELOVL5, EMC2, ENO3, ENPP2, EPAS1, ETV4, EZH2, FABP4, FADS1, FADS2, FANCD2, FAR1, FBXW7, FGF21, FH, FLT3, FNDC5, FOXO4, FTH1, FTL, FTMT, FURIN, FXN, FZD7, G6PD, GABARAPL1, GABARAPL2, GALNT14, GCH1, GCLC, GDF15, GJA1, GLRX5, GLS2, GOT1, GPX4, GRIA3, GSK3B, GSTM1, GSTZ1, HCAR1, HDDC3, HELLS, HIF1A, HILPDA, HMGB1, HMOX1, HRAS, HSF1, HSPA5, HSPB1, IDH1, IDH2, IDO1, IFNA10, IFNA13, IFNA14, IFNA16, IFNA17, IFNA2, IFNA21, IFNA4, IFNA5, IFNA6, IFNA8, IFNG, IL1B, IL6, INTS2, IREB2, ISCU, JUN, KDM3B, KDM4A, KDM5A, KDM5C, KDM6B, KEAP1, KIF20A, KLF2, KLHDC3, KMT2D, KRAS, LAMP2, LCE2C, LCN2, LGMN, LIFR, LIG3, LONP1, LPCAT3, LPIN1, LYRM1, MAP1LC3A, MAP3K11, MAP3K14, MAPK1, MAPK14, MAPK3, MAPK8, MAPK9, MAPKAP1, MDM2, MDM4, MEF2C, METTL14, MFN2, MGST1, MIB1, MIB2, MICU1, MIOX, MLLT1, MLST8, MMD, MPC1, MS4A15, MT1G, MTCH1, MTDH, MTF1, MTOR, MUC1, MYB, MYCN, NCOA3, NCOA4, NDRG1, NEDD4, NEDD4L, NF2, NFE2L2, NFS1, NOS2, NOX1, NOX3, NOX4, NOX5, NQO1, NR1D1, NR1D2, NR4A1, NR5A2, NRAS, NT5DC2, NUPR1, OSBPL9, OTUB1, P4HB, PANX1, PANX2, PAQR3, PARK7, PARP1, PARP10, PARP11, PARP12, PARP14, PARP15, PARP16, PARP2, PARP3, PARP4, PARP6, PARP8, PARP9, PDK4, PDSS2, PEBP1, PEX10, PEX12, PEX2, PEX3, PEX6, PGD, PGRMC1, PHF21A, PHKG2, PIEZO1, PIK3CA, PIR, PLA2G6, PLIN2, PML, POM121L12, POR, PPARA, PPARD, PPARG, PPP1R13L, PRDX1, PRDX6, PRKAA1, PRKAA2, PRKCA, PROK2, PROM2, PRR5, PTEN, PTGS2, PTPN18, PTPN6, QSOX1, RARRES2, RB1, RBMS1, RELA, RICTOR, RPL8, RPTOR, RRM2, SAT1, SCD, SCP2, SELENOI, SENP1, SESN2, SIAH2, SIRT1, SIRT2, SIRT3, SIRT6, SLC11A2, SLC16A1, SLC1A5, SLC25A28, SLC38A1, SLC39A14, SLC39A7, SLC3A2, SLC40A1, SLC7A11, SMAD7, SMG9, SMPD1, SNCA, SNX4, SNX5, SOCS1, SOX2, SQSTM1, SRC, SREBF1, SREBF2, SRSF9, STAT3, STK11, SUV39H1, TBK1, TERT, TF, TFAM, TFAP2A, TFR2, TFRC, TGFB1, TGFBR1, TIMM9, TIMP1, TLR4, TMBIM4, TMSB4X, TMSB4Y, TNFAIP3, TOR2A, TP53, TP63, TRIB2, TRIM21, TRIM26, TRIM46, TSC1, TTPA, TXN, TYRO3, ULK1, ULK2, USP11, USP35, USP7, VCP, VDAC2, VDR, WIPI1, WIPI2, WWTR1, YAP1, YTHDC2, YY1AP1, ZEB1, ZFP36
Column: mmc2.xlsx-FRGexp-ID
Caption: Multimedia component 2

Genes (401): ABCC1, ABCC5, ABHD12, ACADSB, ACO1, ACOT1, ACSF2, ACSL1, ACSL3, ACSL4, ACVR1B, ADAM23, ADAMTS13, ADIPOQ, AEBP2, AGPAT3, AGPS, AHCY, AIFM2, AKR1C1, AKR1C2, AKR1C3, AKT1S1, ALDH3A2, ALOX12, ALOX12B, ALOX15, ALOX15B, ALOX5, ALOXE3, AMN, ANO6, AQP3, AQP5, AQP8, AR, ARF6, ATF2, ATF3, ATF4, ATG13, ATG16L1, ATG3, ATG4D, ATG5, ATG7, ATM, BACH1, BAP1, BCAT2, BECN1, BEX1, BID, BMAL1, BRD2, BRD3, BRD4, BRD7, BRDT, BRPF1, CA9, CAMKK2, CAV1, CBS, CCDC6, CD44, CD82, CDC25A, CDCA3, CDH1, CDKN1A, CDKN2A, CDO1, CFL1, CHAC1, CHMP1A, CHMP5, CHMP6, CHP1, CIRBP, CISD1, CISD2, COPZ1, COX4I2, CP, CPEB1, CREB1, CREB3, CREB5, CS, CTSB, CYB5R1, CYBB, CYGB, CYP4F8, DAZAP1, DCAF7, DDR2, DECR1, DHODH, DLD, DNAJB6, DPEP1, DPP4, DUOX1, DUOX2, ECH1, EGFR, EGLN2, EGR1, ELAVL1, ELOVL5, EMC2, ENO3, ENPP2, EPAS1, ETV4, EZH2, FABP4, FADS1, FADS2, FANCD2, FAR1, FBXW7, FGF21, FH, FLT3, FNDC5, FOXO4, FTH1, FTL, FTMT, FURIN, FXN, FZD7, G6PD, GABARAPL1, GABARAPL2, GALNT14, GCH1, GCLC, GDF15, GJA1, GLRX5, GLS2, GOT1, GPX4, GRIA3, GSK3B, GSTM1, GSTZ1, HCAR1, HDDC3, HELLS, HIF1A, HILPDA, HMGB1, HMOX1, HRAS, HSF1, HSPA5, HSPB1, IDH1, IDH2, IDO1, IFNA10, IFNA13, IFNA14, IFNA16, IFNA17, IFNA2, IFNA21, IFNA4, IFNA5, IFNA6, IFNA8, IFNG, IL1B, IL6, INTS2, IREB2, ISCU, JUN, KDM3B, KDM4A, KDM5A, KDM5C, KDM6B, KEAP1, KIF20A, KLF2, KLHDC3, KMT2D, KRAS, LAMP2, LCE2C, LCN2, LGMN, LIFR, LIG3, LONP1, LPCAT3, LPIN1, LYRM1, MAP1LC3A, MAP3K11, MAP3K14, MAPK1, MAPK14, MAPK3, MAPK8, MAPK9, MAPKAP1, MDM2, MDM4, MEF2C, METTL14, MFN2, MGST1, MIB1, MIB2, MICU1, MIOX, MLLT1, MLST8, MMD, MPC1, MS4A15, MT1G, MTCH1, MTDH, MTF1, MTOR, MUC1, MYB, MYCN, NCOA3, NCOA4, NDRG1, NEDD4, NEDD4L, NF2, NFE2L2, NFS1, NOS2, NOX1, NOX3, NOX4, NOX5, NQO1, NR1D1, NR1D2, NR4A1, NR5A2, NRAS, NT5DC2, NUPR1, OSBPL9, OTUB1, P4HB, PANX1, PANX2, PAQR3, PARK7, PARP1, PARP10, PARP11, PARP12, PARP14, PARP15, PARP16, PARP2, PARP3, PARP4, PARP6, PARP8, PARP9, PDK4, PDSS2, PEBP1, PEX10, PEX12, PEX2, PEX3, PEX6, PGD, PGRMC1, PHF21A, PHKG2, PIEZO1, PIK3CA, PIR, PLA2G6, PLIN2, PML, POM121L12, POR, PPARA, PPARD, PPARG, PPP1R13L, PRDX1, PRDX6, PRKAA1, PRKAA2, PRKCA, PROK2, PROM2, PRR5, PTEN, PTGS2, PTPN18, PTPN6, QSOX1, RARRES2, RB1, RBMS1, RELA, RICTOR, RPTOR, RRM2, SAT1, SCD, SCP2, SELENOI, SENP1, SESN2, SIAH2, SIRT1, SIRT2, SIRT3, SIRT6, SLC11A2, SLC16A1, SLC1A5, SLC25A28, SLC38A1, SLC39A14, SLC39A7, SLC3A2, SLC40A1, SLC7A11, SMAD7, SMG9, SMPD1, SNCA, SNX4, SNX5, SOCS1, SOX2, SQSTM1, SRC, SREBF1, SREBF2, SRSF9, STAT3, STK11, SUV39H1, TBK1, TERT, TF, TFAM, TFAP2A, TFR2, TFRC, TGFB1, TGFBR1, TIMM9, TIMP1, TLR4, TMBIM4, TMSB4X, TMSB4Y, TNFAIP3, TOR2A, TP53, TP63, TRIB2, TRIM21, TRIM26, TRIM46, TSC1, TTPA, TXN, TYRO3, ULK1, ULK2, USP11, USP35, USP7, VCP, VDAC2, VDR, WIPI1, WIPI2, WWTR1, YAP1, YTHDC2, YY1AP1, ZEB1, ZFP36
Column: mmc1.xlsx-Sheet1-RPL8
Caption: Multimedia component 1

Paper: PMC10622619
